Paper: PMC8256745
Source: Rummagene, which extracts columns of genes from supplementary tables. Genes are given as human symbols even where the study used another organism, and not in the table's order.

Column: Table_3.XLSX-2763_DE_mRNAs-Unnamed_8
Caption: Premier 5.0 software (PRIMER Biosoft International, Palo Alto, CA, USA) and are shown in **Supplementary Table 2**  List of differentially-expressed RNA molecules  Click here for additional data file
Genes (2318): A2ML1, AACS, AADAC, AADACL3, ABCA10, ABCA3, ABCA9, ABCB5, ABCC6, ABCC8, ABHD11, ABHD12B, ABI3BP, ABLIM1, ABLIM2, ABLIM3, ACE, ACHE, ACKR1, ACOD1, ACSBG1, ACSL6, ACSM1, ACTG2, ACTN2, ACVR1B, ACVRL1, ADA, ADAM12, ADAM28, ADAM32, ADAM33, ADAM8, ADAMDEC1, ADAMTS13, ADAMTS18, ADAMTS2, ADAMTS3, ADAMTS4, ADAMTS8, ADAMTS9, ADAMTSL2, ADAMTSL3, ADARB1, ADCY4, ADCY5, ADCY8, ADCYAP1R1, ADGRA2, ADGRB2, ADGRE1, ADGRE2, ADGRE5, ADGRF5, ADGRG6, ADGRL2, ADGRV1, ADIPOQ, ADIRF, ADM5, ADORA2A, ADORA2B, ADRB1, ADRB3, ADTRP, AEBP1, AFAP1L1, AFF3, AFM, AFMID, AFP, AGER, AGPAT4, AGR2, AGTR1, AHCY, AHNAK, AK2, AK4, AKAP12, AKAP7, AKT3, AKTIP, ALAD, ALAS1, ALDH18A1, ALDH1A1, ALDH1A3, ALDH2, ALDH3B2, ALDOA, ALDOC, ALG3, ALG8, ALOX12B, ALOX15, ALOX15B, ALPL, ALS2CL, AMIGO2, AMIGO3, AMMECR1, AMOTL1, AMPD2, ANGPT1, ANGPTL1, ANGPTL5, ANGPTL6, ANGPTL8, ANKH, ANKRD1, ANKRD29, ANKRD35, ANKRD37, ANKRD50, ANKRD6, ANKRD63, ANKS4B, ANKS6, ANLN, ANO2, ANO3, ANO4, ANOS1, ANXA13, AOC1, AOX1, AP2S1, APCDD1, APH1B, APIP, APLNR, APOBEC1, APOC2, APOD, APP, AQP1, AQP5, ARAP2, AREG, ARG2, ARHGAP29, ARHGAP42, ARHGAP44, ARHGEF15, ARHGEF17, ARHGEF25, ARHGEF26, ARHGEF38, ARHGEF39, ARHGEF9, ARL11, ARL4D, ARMCX1, ARPP21, ARRDC2, ARSB, ARSJ, ARSL, ART4, ASAH1, ASB2, ASCL4, ASF1B, ASGR1, ASGR2, ASPA, ASPDH, ASPG, ASPHD2, ASPM, ASPNAT, ASRGL1, ASS1, ASZ1, ATAD5, ATG16L2, ATOH8, ATOSB, ATP13A5, ATP1A2, ATP2C2, ATP5MC1, ATP5MK, ATP6V0D1, ATP6V0D2, ATP6V1C2, ATP8B3, ATRIP, AURKA, AURKB, AURKC, AXDND1, AXL, B3GALT1, B3GAT1, B4GALNT1, B4GALNT3, B4GALT1, BACE2, BACH2, BATF, BBOX1, BCAM, BCAR3, BCAS1, BCL3, BCS1L, BDH1, BDNF, BHLHA15, BHLHE40, BIRC3, BIRC5, BLNK, BLVRA, BMP2, BMP8A, BMPER, BMPR2, BNIP3, BNIPL, BORA, BPGM, BPI, BPIFB1, BPIFB2, BRCA1, BRCA2, BRI3BP, BRSK2, BST1, BST2, BTBD19, BUB1, BUB1B, C12orf56, C16orf89, C19orf38, C1QA, C1QL1, C1QTNF6, C1QTNF7, C1QTNF9, C1R, C1RL, C1S, C1orf115, C1orf198, C1orf210, C1orf216, C3, C3AR1, C3orf62, C4BPA, C4orf33, C4orf54, C6, C7, C9orf152, CA12, CA13, CA3, CA4, CAB39L, CABCOCO1, CABLES1, CABP1, CACNA1D, CACNA1E, CACNA2D4, CACNG5, CAD, CADM2, CADM3, CADPS, CALCR, CALCRL, CALHM5, CALR, CAMK2N1, CAMK4, CAMKV, CAMTA1, CAPG, CAPN11, CAPN2, CAPN3, CASKIN1, CASKIN2, CAV1, CAV2, CAVIN1, CAVIN2, CBX2, CBX7, CC2D1B, CCDC102B, CCDC150, CCDC159, CCDC170, CCDC175, CCDC181, CCDC68, CCDC71L, CCDC85A, CCDC9B, CCL11, CCL19, CCL2, CCL20, CCL22, CCL25, CCL26, CCL28, CCL5, CCL8, CCM2L, CCN4, CCN5, CCNA2, CCNB1, CCNB2, CCND1, CCNE1, CCNE2, CCNF, CCNJL, CCR10, CCR2, CD109, CD163, CD164L2, CD180, CD1D, CD1E, CD207, CD300E, CD300H, CD300LB, CD38, CD72, CD82, CD84, CD8A, CD8B, CD96, CD99L2, CDA, CDC20, CDC25A, CDC25C, CDC42BPG, CDC42EP5, CDC45, CDC6, CDCA2, CDCA3, CDCA8, CDH11, CDH15, CDH16, CDH20, CDH4, CDH5, CDH6, CDHR3, CDHR5, CDK1, CDK15, CDK6, CDKL1, CDKN3, CDT1, CEBPA, CELSR3, CEMIP, CEMIP2, CENPA, CENPF, CENPH, CENPK, CENPL, CENPM, CENPN, CENPT, CENPW, CEP126, CEP55, CERS3, CERS6, CFAP107, CFAP221, CFAP418, CFAP43, CFAP54, CFAP95, CFB, CFD, CFHR5, CGN, CGNL1, CGREF1, CHAF1A, CHD5, CHI3L1, CHI3L2, CHP2, CHRDL2, CHRM2, CHST1, CHST13, CHST4, CHTF18, CIB4, CIDEA, CIDEB, CISD3, CIT, CKAP2, CKAP2L, CKAP4, CKMT1A, CKS2, CLCA1, CLCA2, CLCN1, CLCN2, CLCN4, CLDN10, CLDN11, CLDN15, CLDN18, CLDN5, CLDN8, CLEC11A, CLEC14A, CLEC1A, CLEC4A, CLEC4D, CLEC4E, CLEC4G, CLEC5A, CLEC7A, CLIC5, CLMP, CLSPN, CMTM2, CNDP2, CNFN, CNN1, CNN3, CNTFR, CNTLN, CNTN1, CNTN4, COCH, COL13A1, COL16A1, COL1A1, COL1A2, COL25A1, COL26A1, COL4A4, COL5A2, COLEC11, COLGALT2, COPRS, CORO2B, CORO6, CP, CPA1, CPED1, CPM, CPNE5, CPNE7, CPO, CPQ, CPT1A, CPT1C, CPXM1, CR2, CRABP2, CRB2, CREB3L1, CREB3L4, CREBL2, CRELD2, CRIP2, CRISPLD1, CRISPLD2, CRTAC1, CRY2, CRYBG1, CRYBG2, CSDC2, CSF1, CSF2RB, CSF3, CSGALNACT1, CSPG4, CTDSPL, CTF1, CTH, CTHRC1, CTLA4, CTNNAL1, CTNNBIP1, CTNND2, CTSA, CTSB, CTSC, CTSD, CTSH, CTSK, CTSL, CTSW, CTSZ, CUEDC1, CXCL10, CXCL11, CXCL12, CXCL13, CXCL16, CXCL17, CXCL5, CXCL8, CXCL9, CXCR6, CXXC4, CYB5A, CYGB, CYP1A1, CYP1A2, CYP1B1, CYP26B1, CYP27B1, CYP2F1, CYP4B1, CYP4F8, CYP8B1, CYSLTR1, CYTL1, CYYR1, DAAM2, DAB2, DACH1, DACT1, DACT3, DAD1, DAGLA, DAP, DAPK2, DBH, DBP, DCAKD, DCDC2, DCK, DCLK1, DCLRE1B, DCP1A, DCSTAMP, DCT, DCTPP1, DDAH2, DDIAS, DDOST, DENND2A, DENND2D, DEPDC1, DEPP1, DES, DEUP1, DGAT2, DGKB, DGKH, DHH, DHRS12, DIO2, DKK1, DKK2, DKK3, DKKL1, DLEC1, DLG2, DLGAP5, DLL1, DLL4, DMPK, DMRTA1, DMXL2, DNA2, DNAH1, DNAH10, DNAH12, DNAH17, DNAH8, DNAJB11, DNM3, DOC2B, DOK3, DPAGT1, DPEP3, DPF1, DPP10, DPP3, DPP7, DPY19L2, DRAM1, DRC1, DRC11, DSC2, DSC3, DSCAML1, DSEL, DTL, DTNA, DTX1, DTYMK, DUSP16, DUSP23, DUSP5, DUSP8, DUSP9, DYNC1I1, DYNC2LI1, DYSF, E2F1, E2F7, E2F8, EAF2, EBI3, ECE2, ECI1, ECM2, ECRG4, ECT2, EDA, EDEM2, EDIL3, EDN2, EDN3, EFCC1, EFEMP2, EFNA5, EFNB2, EGFL7, EGFLAM, EGLN3, EHBP1, EHD2, EID2, ELAPOR1, ELF3, ELFN1, ELOVL1, ELOVL3, ELOVL7, EMCN, EMG1, EMILIN1, EMILIN2, EML1, EML5, EMP1, EMP2, ENHO, ENO1, ENO3, ENOX1, ENPP3, ENTPD2, ENTPD3, EOMES, EPAS1, EPB41L2, EPB42, EPDR1, EPHA3, EPHA7, EPHB1, EPHB2, EPHB4, EPHB6, EPHX1, EPM2A, EPN3, EPO, EPOP, EPOR, EQTN, ERC2, ERCC6L, EREG, ERG, ERO1A, ESAM, ESCO2, ESPL1, ESR1, ESR2, ETNPPL, ETV1, ETV4, EVPL, EXO1, EXTL1, F11, F13A1, F2R, FABP3, FABP7, FADS3, FAH, FAM107A, FAM124A, FAM131B, FAM13C, FAM162B, FAM178B, FAM180A, FAM181B, FAM184B, FAM20A, FAM217A, FAM219A, FAM3B, FAM3D, FANCA, FANCD2, FANK1, FASLG, FASN, FAT2, FAT4, FBLN7, FBN3, FBXO16, FBXO30, FBXO32, FBXO5, FCER1A, FCRLB, FERRY3, FEZ1, FFAR3, FFAR4, FGD5, FGF12, FGF2, FGF22, FGF23, FGF9, FGFBP1, FHDC1, FIBIN, FITM2, FJX1, FKBP10, FKBP11, FKBP5, FMN1, FMO1, FMO2, FMO3, FN1, FNDC1, FOSL1, FOXA3, FOXF1, FOXM1, FOXO1, FOXO4, FOXP3, FOXRED2, FPGS, FRAS1, FREM1, FREM2, FRK, FRMD3, FRMPD1, FRY, FST, FTH1, FTL, FYN, FZD4, FZD9, GABBR2, GABRA4, GABRB2, GABRE, GABRG1, GADD45G, GALE, GALNT12, GALNT13, GALNT14, GALNT18, GALNT5, GALNT6, GALNT9, GAPDH, GARIN1B, GAS2L3, GAS6, GAS7, GATA1, GATA2, GATA3, GATA4, GBP2, GBP5, GC, GCA, GDAP1, GDF10, GDF15, GDF5, GEN1, GFI1B, GFPT1, GFUS, GGCT, GGH, GGN, GGT5, GIMAP8, GINS1, GINS2, GINS4, GJA5, GJB1, GJB2, GJB7, GJC1, GK, GLB1, GLDN, GLI1, GLMP, GLS2, GMDS, GMNC, GNG11, GNGT2, GNLY, GNPDA1, GOLM1, GPAT3, GPC1, GPC3, GPD1, GPI, GPIHBP1, GPNMB, GPR155, GPR158, GPR160, GPR173, GPR174, GPR20, GPR27, GPR4, GPR55, GPR65, GPR75, GPR84, GPT, GPX2, GPX3, GPX7, GPX8, GRAP, GRB14, GREB1, GRIA3, GRID2, GRID2IP, GRIK4, GRIK5, GRIN2D, GRIP2, GRK4, GRK5, GRM3, GRM7, GRP, GSDMA, GSN, GSTO2, GTF2A1L, GTSE1, GUCY1A1, GUCY2F, GULP1, GUSB, GXYLT2, GYG2, GYS2, GZMA, GZMK, GZMM, H1-1, H1-5, H2AX, H2BC11, H2BC18, H2BC3, H6PD, HAL, HAPLN1, HAS2, HAS3, HCAR2, HCRTR1, HDIP1, HDLBP, HECTD2, HECW1, HECW2, HELLS, HEPH, HERC6, HES1, HES2, HES4, HEXB, HEY1, HEY2, HEYL, HHLA2, HIF1A, HIF3A, HIGD1A, HIGD1B, HILPDA, HIVEP3, HJURP, HK2, HLF, HM13, HMCN1, HMGB3, HMGCLL1, HMMR, HNMT, HOXA1, HOXA2, HOXA3, HOXA5, HOXA6, HOXA7, HOXB9, HPDL, HPGD, HPSE, HPSE2, HR, HRH2, HS3ST5, HSD11B2, HSD17B11, HSD17B13, HSD17B14, HSD3B7, HSP90B1, HSPA12B, HSPA5, HSPA6, HSPB1, HTR2A, HTR2B, HTR7, HTRA1, HYAL2, HYOU1, IBSP, ICA1L, ID1, ID4, IDO1, IDO2, IER3, IFI30, IFRD2, IGF1, IGF2, IGF2BP3, IGFBP2, IGFBP3, IGSF6, IGSF9, IKBKE, IL10, IL11, IL12RB2, IL13RA2, IL15, IL15RA, IL17A, IL17D, IL17F, IL17RD, IL17REL, IL19, IL1A, IL1B, IL1R2, IL1RAP, IL1RAPL1, IL1RN, IL20RA, IL20RB, IL21R, IL22, IL22RA2, IL27RA, IL3RA, IL4I1, IL4R, IL6, ILDR2, IMPDH1, INAFM1, INCA1, INCENP, INHA, INKA2, INSRR, INSYN1, IP6K3, IQGAP3, IQSEC3, IRAG2, IRX6, ISLR2, ITGA11, ITGA3, ITGA8, ITGAM, ITGB6, ITGBL1, ITIH5, ITPKB, ITPKC, ITPR1, ITPRID1, ITPRID2, IVL, JADE1, JADE2, JAG1, JAG2, JAKMIP2, JAKMIP3, JAM2, JAM3, JAZF1, JCAD, JDP2, JPH1, JPH2, KANK3, KANK4, KAZALD1, KBTBD11, KCNA2, KCNA5, KCNB1, KCNC3, KCNC4, KCNE1, KCNE4, KCNH5, KCNJ11, KCNJ15, KCNJ8, KCNK12, KCNK3, KCNMB1, KCNMB4, KCNN4, KCNQ4, KCNQ5, KCNRG, KCNS3, KCNT1, KCNT2, KDELR2, KDELR3, KDR, KIAA0040, KIAA0408, KIAA1549, KIAA1755, KIF11, KIF13A, KIF15, KIF18B, KIF1C, KIF20A, KIF22, KIF23, KIF27, KIF2C, KIF4A, KIF5A, KIF5C, KIFC1, KIRREL2, KIRREL3, KITLG, KL, KLF11, KLF13, KLF15, KLF2, KLF8, KLF9, KLHDC8A, KLHDC8B, KLHL4, KLKB1, KLRF1, KLRK1, KMO, KNSTRN, KNTC1, KRT18, KRT19, KRT4, KRT71, KRT8, KRT80, KRTCAP3, KY, LAIR1, LAMA3, LAMC3, LAMP5, LAPTM4B, LARP6, LAYN, LBP, LCK, LCN2, LCTL, LDB2, LDHA, LDHC, LDLRAD1, LDOC1, LGALS1, LGALS3, LGALSL, LGI1, LGI3, LGMN, LHFPL2, LHFPL6, LIF, LIFR, LIMCH1, LIMS2, LINGO1, LINGO2, LIPG, LMCD1, LMNTD1, LMO1, LMOD1, LNP1, LOX, LOXL2, LPAR5, LPCAT3, LPIN1, LPL, LPO, LRAT, LRATD1, LRATD2, LRFN4, LRGUK, LRP1, LRP3, LRP4, LRP8, LRRC17, LRRC31, LRRC32, LRRC36, LRRC4, LRRC55, LRRC59, LRRC8E, LRRC9, LRRN1, LRRN2, LRRN3, LRTM1, LTA4H, LTBP4, LURAP1L, LUZP2, LYPD1, LYPD5, LYVE1, LZTS1, LZTS3, MAB21L3, MACC1, MACF1, MAD2L1, MAF, MAGED1, MAGEE2, MAGEL2, MAGI1, MAL, MAMDC2, MANEAL, MANF, MAP1LC3C, MAP2, MAP3K7CL, MAPK10, MAPK11, MAPK13, MAPT, MARCKSL1, MARCO, MASP1, MASTL, MATN2, MCCC2, MCF2, MCF2L, MCF2L2, MCM10, MCM2, MCM3, MCM4, MCM5, MCRIP2, MCTP1, MDFI, MDGA1, ME1, MED24, MEF2C, MEFV, MEGF10, MEGF11, MEIS3, MELK, MEP1B, MEST, METTL24, MFAP3L, MFAP4, MFSD1, MFSD2A, MGAT3, MGAT4C, MGLL, MGP, MICAL2, MICALL2, MIF, MIPOL1, MIS18A, MIS18BP1, MISP3, MIX23, MKI67, MKNK2, MLEC, MLPH, MMP1, MMP13, MMP14, MMP16, MMP19, MMP2, MMP23B, MMP24, MMP27, MMP3, MMP7, MMRN2, MN1, MND1, MOGAT1, MORN2, MPEG1, MPI, MPP3, MPPED2, MPV17, MRAP2, MREG, MROH6, MRPL11, MRPL13, MRPS6, MS4A18, MSC, MSH5, MSRB3, MST1R, MSX1, MSX2, MT-ATP8, MT-CO1, MT-CO2, MT-CO3, MT-CYB, MT-ND1, MT-ND5, MT3, MTCL1, MTFP1, MTFR2, MTHFD1L, MTMR1, MTR, MTURN, MUC1, MUC4, MUSK, MXRA5, MXRA7, MYB, MYBL2, MYBPC2, MYBPH, MYBPHL, MYH11, MYH13, MYH2, MYH6, MYH7, MYLK3, MYMK, MYO16, MYO1G, MYO3A, MYO9A, MYOC, MYOCD, MYOM2, MYOZ3, MYRF, MYRFL, MYZAP, MZB1, NALF2, NANOS3, NANS, NAP1L5, NAV3, NBEAL1, NBL1, NCAPD2, NCAPG, NCAPG2, NCF1, NCF4, NCKAP5, NCR1, NCR3, NDC80, NDNF, NDRG4, NDST1, NDST3, NEBL, NECTIN1, NEDD9, NEFH, NEFM, NEIL3, NEK10, NEK2, NEK6, NEURL1B, NEXN, NFIL3, NFKBIZ, NHERF2, NHP2, NICOL1, NID2, NIM1K, NKAIN1, NKD1, NKPD1, NKX3-1, NLGN3, NLN, NME2, NOCT, NOL10, NOP10, NOS1, NOSTRIN, NOTCH3, NOTCH4, NOTUM, NOVA1, NOVA2, NOX5, NPAS3, NPC1L1, NPL, NPM3, NPR1, NPR3, NPTX2, NQO1, NR0B2, NR1H4, NR2F1, NR3C2, NR4A3, NR5A2, NRARP, NRIP2, NRP2, NRXN2, NT5C, NTN1, NTN3, NTN4, NTNG2, NUDT1, NUDT22, NUF2, NUGGC, NUP37, NUSAP1, NXNL2, OAF, OBSL1, OCA2, ODAD2, OGN, OIP5, OLFM2, OLFM4, OLFML2A, OLFML3, OLR1, OMD, OPRL1, OR51E2, ORC1, OSBPL6, OSM, OSMR, OTOGL, OTUD7A, OVCH1, P2RX1, P2RY1, P2RY6, P3H1, P3H2, P3H3, P3H4, P4HA1, P4HA2, P4HB, PABPC5, PAG1, PAK5, PAK6, PALD1, PALM2AKAP2, PALMD, PAMR1, PAPPA, PAPSS1, PAQR6, PARD3B, PARM1, PARPBP, PBK, PCDH17, PCDH20, PCDHAC2, PCDHB5, PCDHB7, PCDHGA4, PCDHGA6, PCLAF, PCOLCE, PCSK1, PCYOX1L, PCYT1B, PCYT2, PDE10A, PDE11A, PDE1A, PDE4C, PDE5A, PDE6A, PDE7B, PDE8B, PDGFD, PDGFRA, PDIA3, PDIA4, PDIA6, PDK4, PDLIM3, PDXK, PDZD2, PDZK1IP1, PDZRN4, PEG3, PELI2, PEPD, PER1, PER2, PER3, PEX11G, PFAS, PFKL, PGAM1, PGAP4, PGC, PGK1, PGM3, PGM5, PGR, PGRMC1, PHACTR1, PHACTR2, PHACTR3, PHGDH, PHLDB1, PHLDB2, PHOSPHO1, PHYHD1, PI15, PI16, PI3, PIF1, PIGR, PIK3C2G, PIMREG, PKD2, PKHD1, PKIG, PKM, PKMYT1, PLA2G2C, PLA2G4F, PLA2G7, PLAC8, PLAC9, PLAUR, PLBD1, PLBD2, PLCB2, PLCE1, PLCXD1, PLCXD3, PLD3, PLEK2, PLEKHA1, PLEKHA6, PLEKHD1, PLEKHG5, PLIN4, PLIN5, PLK1, PLLP, PLN, PLOD2, PLP1, PLPPR2, PLPPR3, PLTP, PLXDC1, PLXNA2, PLXNB1, PM20D1, PMAIP1, PMM1, PMM2, PMP22, PNLDC1, PNP, PNPLA3, PNPLA5, PODNL1, POLE, POLE2, POLM, PON1, POP1, PPARGC1A, PPBP, PPFIBP1, PPIF, PPL, PPP1R14A, PPP1R14B, PPP1R14D, PPP1R1A, PPP1R36, PPP1R3A, PPP1R3G, PPP2R2C, PPP4R4, PRC1, PRDM6, PRDM8, PRDX1, PRDX4, PRDX6, PREX2, PRF1, PRIMA1, PRKAG3, PRKCE, PRKG1, PRKG2, PROK2, PROSER3, PRR11, PRR16, PRR7, PRRT4, PRRX1, PRRX2, PRSS12, PRSS22, PRSS23, PRSS35, PRTFDC1, PRX, PSAT1, PSPH, PTCHD1, PTGDR2, PTGES, PTGFR, PTGFRN, PTGR1, PTGS1, PTGS2, PTPN21, PTPRB, PTPRD, PTPRN, PTPRN2, PTPRO, PTPRR, PTPRU, PTTG1, PTX3, PUSL1, PVALB, PXDN, PXYLP1, PYCR1, QRFPR, RAB12, RAB15, RAB17, RAB25, RAB30, RAB36, RAB38, RAB3IL1, RAB6B, RACGAP1, RAD51, RAD51AP1, RAD54L, RAI2, RAMP1, RAMP2, RAPGEF2, RAPGEF4, RAPGEF5, RAPSN, RARB, RASEF, RASGRF1, RASGRP1, RASIP1, RASSF10, RASSF6, RBMS2, RBPMS2, RCN1, RCN3, RCOR2, RDM1, RECQL4, REEP1, REM1, RENBP, REPS2, RERG, RFLNA, RFTN2, RFX2, RFX6, RGCC, RGMB, RGS1, RGS12, RGS16, RGS4, RGS5, RGS6, RGS7BP, RGS9BP, RHBDL2, RHBDL3, RHBG, RHNO1, RHOB, RHOJ, RIBC2, RILPL1, RIMKLA, RIMS1, RIMS2, RIMS3, RLN3, RNASE2, RNASE6, RNASEH2C, RND1, RNF128, RNF208, ROBO2, RORA, RP1, RPF2, RPN2, RPP21, RPS6KA6, RRAD, RRBP1, RRM2, RSPH14, RSPO2, RSPO3, RTKN2, RTL5, RTN1, RTN4RL1, RTN4RL2, RUMY1, RUNX1, RUNX1T1, RUSC2, RXRG, RYR2, RYR3, S100A12, S100A14, S100A2, S100A8, S100A9, S100G, S1PR1, S1PR2, S1PR5, SACK1A, SACK1B, SACK1E, SACK1F, SAG, SAMD11, SAMD3, SAMD4A, SAMD5, SANBR, SAPCD2, SBNO2, SBSN, SCARB1, SCARF1, SCEL, SCG2, SCML4, SCN4B, SCN5A, SCN8A, SCNN1B, SCNN1G, SCPEP1, SCRN1, SCUBE1, SCX, SDC2, SDF2L1, SDK1, SEC11C, SEC14L3, SEC14L4, SEC14L5, SEC24D, SEC61A1, SEC61G, SEL1L3, SELENBP1, SELP, SEMA3B, SEMA3D, SEMA3E, SEMA4D, SEMA6D, SERINC2, SERPINA1, SERPINB10, SERPINB11, SERPINB12, SERPINB13, SERPINB7, SERPINB9, SERPINE1, SERPINF2, SERPING1, SERPINH1, SESN1, SESN2, SEZ6, SFMBT2, SFN, SFRP1, SFRP5, SFTPB, SGCB, SGCD, SGIP1, SGK2, SGO1, SGPP2, SGSH, SH2D1B, SH2D2A, SH2D3C, SH3BP5, SH3D19, SH3GL3, SH3PXD2B, SHC3, SHC4, SHCBP1, SHE, SHH, SHISA3, SHISAL1, SHMT1, SHMT2, SHROOM2, SHROOM3, SHROOM4, SIDT1, SIGMAR1, SIK1, SIPA1L2, SIRPB2, SKA1, SKA3, SKIC2, SLAMF6, SLC12A3, SLC13A2, SLC13A3, SLC13A4, SLC13A5, SLC15A1, SLC16A1, SLC16A11, SLC16A13, SLC16A14, SLC16A2, SLC16A3, SLC16A9, SLC17A7, SLC17A9, SLC1A2, SLC1A3, SLC1A4, SLC1A5, SLC1A7, SLC22A2, SLC22A3, SLC24A3, SLC25A15, SLC25A35, SLC25A5, SLC26A1, SLC26A4, SLC27A4, SLC28A1, SLC28A2, SLC29A1, SLC2A1, SLC2A10, SLC2A3, SLC2A4, SLC2A6, SLC2A9, SLC32A1, SLC35B1, SLC35C1, SLC35F2, SLC35G2, SLC36A2, SLC38A12, SLC38A3, SLC38A6, SLC38A7, SLC39A14, SLC39A2, SLC39A8, SLC44A2, SLC46A2, SLC47A1, SLC4A5, SLC50A1, SLC5A11, SLC5A5, SLC60A1, SLC66A1, SLC68A1, SLC6A14, SLC6A2, SLC6A4, SLC7A10, SLC7A4, SLC7A5, SLC7A6, SLC7A8, SLCO1A2, SLCO2A1, SLFN14, SLFNL1, SLITRK6, SMAD1, SMAD6, SMAD7, SMARCA2, SMARCD3, SMCO3, SMPDL3A, SMPDL3B, SNAI1, SNAP25, SNCG, SNRK, SNX10, SNX33, SOAT1, SOCS3, SOD1, SOD2, SORBS1, SOSTDC1, SOX5, SOX6, SP5, SPAG5, SPARC, SPARCL1, SPATS2, SPC24, SPDEF, SPHKAP, SPIC, SPINK1, SPINK9, SPINT1, SPMAP2L, SPMIP6, SPNS3, SPOCK1, SPOCK2, SPRED3, SPSB1, SPTBN1, SPTSSB, SRM, SSPN, ST14, ST6GAL2, ST6GALNAC2, ST6GALNAC4, ST6GALNAC5, ST6GALNAC6, ST7L, ST8SIA2, ST8SIA5, STAB2, STAC, STAR, STARD13, STARD8, STC2, STEAP1, STEAP2, STEAP3, STEAP4, STIL, STING1, STK32C, STMN2, STON1, STON2, STRA6, STXBP1, STXBP5L, STYXL1, SULF1, SUMF2, SURF4, SUSD4, SUSD5, SUV39H2, SYBU, SYCE2, SYCP2L, SYN1, SYN3, SYNDIG1, SYNE4, SYNGR1, SYNGR4, SYNM, SYNPO, SYNPO2, SYT1, SYT13, SYT4, SYTL3, TACC1, TACC3, TACSTD2, TAF10, TAF7L, TAFA5, TAMALIN, TBX20, TBX21, TBX3, TBX4, TBX5, TBXA2R, TCF19, TDP1, TDRD5, TDRD6, TEF, TEK, TEKT3, TENM3, TENM4, TENT5B, TF, TFAP2A, TFEC, TFRC, TGFB2, TGFBI, TGM2, TGM3, TGM5, TGM7, TH, THBS1, THBS2, THBS3, THEMIS, THOP1, THRA, THSD1, THSD4, THSD7A, TICRR, TIFAB, TIMD4, TIMP1, TIMP3, TIMP4, TK1, TLCD2, TLE6, TLL2, TLN2, TLR2, TLR6, TLX2, TM4SF19, TMCC3, TMEM100, TMEM106C, TMEM119, TMEM126A, TMEM132B, TMEM132C, TMEM141, TMEM151A, TMEM158, TMEM170B, TMEM176A, TMEM176B, TMEM177, TMEM178A, TMEM200B, TMEM204, TMEM212, TMEM252, TMEM253, TMEM258, TMEM266, TMEM35A, TMEM37, TMEM45B, TMEM54, TMEM59L, TMEM79, TMEM97, TMOD1, TMOD2, TMPRSS13, TMPRSS4, TMTC1, TMTC2, TNFAIP6, TNFRSF12A, TNFRSF17, TNFRSF6B, TNFSF10, TNFSF11, TNFSF13, TNFSF18, TNIP3, TNS1, TNS4, TNXB, TOB2, TOP2A, TOX2, TP53BP2, TP53INP1, TP63, TPD52L1, TPH1, TPI1, TPM1, TPPP, TPPP3, TPX2, TRAF3IP2, TRAF5, TRAIP, TRAK2, TRAM2, TRAT1, TREM1, TREM2, TRIB1, TRIM15, TRIM40, TRIM44, TRIM46, TRIM55, TRIOBP, TRMT61A, TRMT9B, TROAP, TRPA1, TRPC1, TRPC5, TRPM1, TRPM4, TRPM6, TRPM8, TRPV4, TSC22D1, TSC22D3, TSFM, TSHZ3, TSKS, TSPAN11, TSPAN12, TSPAN32, TSPAN33, TSPAN9, TSPOAP1, TSTD3P, TTC34, TTC39A, TTC39C, TTC6, TTC8, TTC9, TTC9B, TTK, TTPA, TTR, TUBA1C, TUT4, TWIST2, TXLNB, TXN, TXNDC16, TXNDC5, TXNIP, TYMS, TYROBP, UACA, UBAP1L, UBE2C, UBTD1, UCK2, UCP3, UGDH, UGGT2, UGT2A2, UHRF1, UNC13C, UNC5A, UNC79, UNKL, UPK2, UPP1, USHBP1, USP13, USP53, UTRN, VARS1, VASH1, VASH2, VCAN, VDR, VEGFA, VEGFD, VILL, VLDLR, VMP1, VNN1, VNN2, VOPP1, VSIG10, VSIG8, VSNL1, VSTM2L, VSTM4, VWA1, VWA5B1, VWC2, WASF3, WDHD1, WDR72, WFDC2, WFS1, WIF1, WIPF3, WIPI1, WNK1, WNK3, WNT11, WNT16, WNT2, WNT3A, WNT4, WNT7A, WNT7B, WSCD1, WTIP, XDH, XKR5, XYLB, YDJC, ZBTB16, ZBTB4, ZBTB46, ZBTB47, ZBTB7C, ZC2HC1A, ZC2HC1C, ZC3H12A, ZCWPW2, ZDBF2, ZEB1, ZFAND2A, ZFP37, ZFP57, ZFPM2, ZFTA, ZHX1, ZKSCAN4, ZNF114, ZNF140, ZNF18, ZNF365, ZNF366, ZNF385C, ZNF641, ZNF853, ZNF891, ZWILCH, ZWINT
